Paper: PMC8046804 (part 8 of 8)
Gene lists read by software from the paper's tables and supplementary files (Rummagene). Names were converted to human gene symbols, whatever the organism studied; row order is not kept.

Column: 41467_2021_22478_MOESM11_ESM.xlsx-Del_Caucasian-TCGA-Unnamed_41
Caption: by DNA copy-number alterations at focal level were the amplifications of ERBB2 (17q17q12), WHSC1L1 (**8**)  Supplementary Data 8
Genes (20): BORCS5, GPR19, H2AJ, EMP1, MANSC1, H4C16, GUCY2C, CDKN1B, CREBL2, FAM234B, DDX47, ATF7IP, GPRC5A, APOLD1, GPRC5D, GRIN2B, HEBP1, GSG1, PLBD1, DUSP16

Column: 41467_2021_22478_MOESM11_ESM.xlsx-Del_Caucasian-TCGA-Unnamed_42
Caption: by DNA copy-number alterations at focal level were the amplifications of ERBB2 (17q17q12), WHSC1L1 (**8**)  Supplementary Data 8
Genes (157): OST4, TRMT61B, NT5C1B, HADHA, DNAJC5G, RHOB, PTRHD1, SLC5A6, PLB1, EMILIN1, FOSL2, KLHL29, TMEM214, SLC66A3, SF3B6, TOGARAM2, PUM2, RSAD2, NTSR2, HADHB, TRAPPC12, PPP1CB, CIMIP2C, EIF2B4, RAB10, SNTG2, SDC1, GDF7, DRC1, TCF23, WDR43, MATN3, CLIP4, FAM110C, POMC, RBKS, ITSN2, KIDINS220, PCARE, PRR30, KCNS3, TPO, ALLC, GTF3C2, GPN1, GCKR, SH3YL1, UCN, GAREM2, CENPA, TRIB2, EIPR1, ASAP2, CYS1, OTOF, CYRIA, MYT1L, ID2, ATRAID, NRBP1, LDAH, TAF1B, CPSF3, CIMIP5, RRM2, TTC32, ROCK2, GEN1, MAPRE3, KLF11, SPATA31H1, DNAJC27, GRHL1, IAH1, LPIN1, KCNK3, RPS7, CGREF1, SUPT7L, KRTCAP3, TMEM18, TP53I3, IFT172, BABAM2, MPV17, ODC1, CIB4, PPM1G, DTNB, SMC6, WDCP, LRATD1, KHK, ADI1, FNDC4, ITGB1BP1, APOB, NOL10, CAD, UBXN2A, ZNF512, DPYSL5, RDH14, MSGN1, EFR3B, SNX17, VSNL1, SLC4A1AP, ADGRF3, ATP6V1C2, COLEC11, MBOAT2, SLC30A3, DDX1, ADAM17, NT5C1B-RDH14, PFN4, PDIA6, RNF144A, PREB, FAM228A, WDR35, MRPL33, MFSD2B, HS1BP3, GREB1, OSR1, E2F6, FKBP1B, ALKAL2, CENPO, ZNF513, SLC35F6, PXDN, MYCN, RAD51AP2, DNMT3A, RNASEH1, CCDC121, SELENOI, AGBL5, NCOA1, LAPTM4A, NBAS, KCNF1, ASXL2, TRIM54, ACP1, SPDYA, SOX11, ATAD2B, HPCAL1, CMPK2, ABHD1, KIF3C, YWHAQ, ADCY3

Column: 41467_2021_22478_MOESM11_ESM.xlsx-Del_Caucasian-TCGA-Unnamed_43
Caption: by DNA copy-number alterations at focal level were the amplifications of ERBB2 (17q17q12), WHSC1L1 (**8**)  Supplementary Data 8
Genes (16): SOX12, DEFB125, TCF15, DEFB132, DEFB127, TRIB3, RBCK1, CSNK2A1, NRSN2, DEFB126, SRXN1, DEFB129, DEFB128, TBC1D20, C20orf96, ZCCHC3

Column: 41467_2021_22478_MOESM11_ESM.xlsx-Del_Caucasian-TCGA-Unnamed_44
Caption: by DNA copy-number alterations at focal level were the amplifications of ERBB2 (17q17q12), WHSC1L1 (**8**)  Supplementary Data 8
Genes (88): CCDC74B, PTPN18, STAM2, LRP1B, AMMECR1L, CACNB4, RPRM, BIN1, LYPD1, AMER3, NXPH2, LYPD6, MMADHC, POTEE, LCT, GYPC, ARL5A, IMP4, NCKAP5, HS6ST1, UGGT1, SAP130, ANKRD30BL, VMA22, LYPD6B, CYP27C1, TMEM163, ARL6IP6, MZT2B, SFT2D3, RIF1, ARHGEF4, RBM43, HNMT, PROC, THSD7B, PLEKHB2, TUBA3D, MBD5, MAP3K2, QTMAN, WDR33, CXCR4, TUBA3E, NMI, DARS1, MCM6, UBXN4, TNFAIP6, MGAT5, IWS1, FMNL2, ERCC3, POTEF, MAP3K19, RAB3GAP1, RAB6D, LIMS2, GPR148, ZRANB3, GPR39, KIF5C, SMPD4, KYNU, MYO7B, CNTNAP5, ORC4, CFC1B, RAB6C, RND3, ARHGAP15, FAM168B, GALNT13, ACVR2A, CCNT2, PRPF40A, MZT2A, POLR2D, EPC2, SPOPL, GPR17, CFC1, ZEB2, KCNJ3, CCDC74A, ACMSD, NEB, R3HDM1

Column: 41467_2021_22478_MOESM11_ESM.xlsx-Del_Caucasian-TCGA-Unnamed_45
Caption: by DNA copy-number alterations at focal level were the amplifications of ERBB2 (17q17q12), WHSC1L1 (**8**)  Supplementary Data 8
Genes (46): SYCE3, TRABD, TBC1D22A, MAPK12, IL17REL, ZBED4, MIOX, MOV10L1, TYMP, CHKB, BRD1, CPT1B, SELENOO, LMF2, GTSE1, GRAMD4, PIM3, TRMU, TAFA5, SHANK3, PANX2, PKDREJ, CDPF1, PPP6R2, ACR, TUBGCP6, MAPK8IP2, KLHDC7B, ALG12, SCO2, PLXNB2, ARSA, HDAC10, CELSR1, TTC38, MAPK11, MLC1, CRELD2, SBF1, RABL2B, NCAPH2, ADM2, CERK, PPARA, DENND6B, CIMAP1B

Column: 41467_2021_22478_MOESM11_ESM.xlsx-Del_Caucasian-TCGA-Unnamed_46
Caption: by DNA copy-number alterations at focal level were the amplifications of ERBB2 (17q17q12), WHSC1L1 (**8**)  Supplementary Data 8
Genes (26): XPO4, FGF9, MPHOSPH8, TUBA3C, SGCG, ZMYM2, GJA3, IL17D, SACS, CRYL1, GJB6, MIPEP, ZDHHC20, IFT88, EEF1AKMT1, TNFRSF19, ZMYM5, GJB2, SAP18, PSPC1, C1QTNF9B, SKA3, TPTE2, MRPL57, LATS2, MICU2

Column: 41467_2021_22478_MOESM11_ESM.xlsx-Del_Caucasian-TCGA-Unnamed_48
Caption: by DNA copy-number alterations at focal level were the amplifications of ERBB2 (17q17q12), WHSC1L1 (**8**)  Supplementary Data 8
Genes (259): GANC, CGNL1, GALK2, PAK6, SERF2, LDHAL6B, IGDCC4, CIAO2A, CATSPER2, CHAC1, ICE2, RMDN3, AP4E1, RORA, USP50, PIF1, MYZAP, STRC, KNSTRN, CAPN3, HERC1, LRRC57, APH1B, UBR1, ZNF280D, UNC13C, CLN6, TEX9, SORD, TIPIN, KNL1, FAM227B, PPP1R14D, PATL2, CKMT1B, ZSCAN29, CA12, GPR176, SPTBN5, PLEKHO2, ATP8B4, CCNDBP1, TRPM7, ALDH1A2, DPP8, C15orf62, MEGF11, LYSMD2, SPG21, MYO5A, ONECUT1, SLC24A1, AQP9, RAD51, SECISBP2L, IQCH, GCOM1, KBTBD13, FOXB1, C2CD4A, TGM5, BAHD1, SLC51B, HAUS2, COXFA4L3, LCMT2, MFAP1, RBPMS2, MAPKBP1, DLL4, CTDSPL2, TCF12, EPB42, EXD1, PPIB, CILP, BLOC1S6, PDIA3, EHD4, VPS39, MYO1E, RFX7, BCL2L10, GATM, C2CD4B, SLC27A2, VPS18, LIPC, SQOR, RSL24D1, GLDN, EID1, PLA2G4D, SMAD3, SMAD6, MGA, FRMD5, SCG3, LCTL, DUOXA1, SKOR1, TTBK2, HACD3, CSNK1G1, BUB1B, MNS1, CKMT1A, SRP14, DPH6, DUOXA2, DNAJC17, COPS2, CLPX, RPL4, WDR72, CALML4, HYPK, SLC12A1, SHC4, SNAP23, SNX22, UBAP1L, CCNB2, TMEM62, EIF3J, ZNF106, PPIP5K1, DUT, BNIP2, SPPL2A, PLCB2, C15orf61, PARP16, SLTM, MAP2K5, SEMA6D, CHST14, LEO1, TERB2, ANXA2, VPS13C, OAZ2, TIPE3, USP3, GCNT3, MAPK6, TGM7, ITPKA, ATOSA, CCDC9B, RPUSD2, RHOV, FBXL22, PIAS1, FGF7, JMJD7, JMJD7-PLA2G4B, SPRED1, MAP2K1, MYO5C, ELL3, CTXN2, SHF, DNAAF4, PDCD7, USP8, TRIP4, ZFYVE19, PYGO1, DTWD1, PIGB, PLA2G4B, CCDC32, CCPG1, TMOD3, DUOX1, PRTG, FSIP1, LTK, TMCO5A, CDIN1, BMF, MYEF2, DAPK2, RASGRP1, RAB27A, GABPB1, ADAM10, POLR2M, SLC30A4, STARD9, DMXL2, SPINT1, PLA2G4E, TLN2, RASL12, GCHFR, DENND4A, CDAN1, DIS3L, AAGAB, AFG2B, LACTB, EIF2AK4, RAB8B, HDC, IGDCC3, GTF2A2, FAM81A, FEM1B, ANKDD1A, GOLM2, NDUFAF1, TRIM69, PCLAF, SLC28A2, SPG11, TSLIG3B, MINDY2, PLA2G4F, NEDD4, NUSAP1, IVD, TMEM87A, ANKRD63, B2M, ZNF609, FBN1, MEIS2, MAP1A, TMOD2, RNF111, DISP2, TPM1, RTF1, DUOX2, OIP5, THBS1, SNAPC5, RAB11A, ARPP19, SNX1, INTS14, SLC24A5, INO80, WDR76, MAPDA, SERINC4, GNB5, TUBGCP4, PHGR1, RPAP1, CEP152, ZWILCH, TYRO3, CYP19A1, RPS27L, TP53BP1, MTFMT

Column: 41467_2021_22478_MOESM11_ESM.xlsx-Del_Caucasian-TCGA-Unnamed_49
Caption: by DNA copy-number alterations at focal level were the amplifications of ERBB2 (17q17q12), WHSC1L1 (**8**)  Supplementary Data 8
Genes (22): CRK, ABR, VPS53, MYO1C, NXN, RFLNB, BHLHA9, SLC43A2, TIMM22, PITPNA, GEMIN4, GLOD4, MRM3, TRARG1, RPH3AL, LIAT1, YWHAE, RILP, SCARF1, INPP5K, DOC2B, TLCD3A

Column: 41467_2021_22478_MOESM11_ESM.xlsx-Del_Caucasian-TCGA-Unnamed_50
Caption: by DNA copy-number alterations at focal level were the amplifications of ERBB2 (17q17q12), WHSC1L1 (**8**)  Supplementary Data 8
Genes (286): TAMALIN, SPRYD3, CELA1, SLC38A4, ARHGAP9, KRT79, HOXC11, OR6C65, COX14, SLC61A1, GTSF1, TESPA1, ARF3, CS, KRT80, PAN2, MUCL1, GLS2, TROAP, KRT6A, HOXC10, HOXC8, FAM186B, RHEBL1, OR6C3, SMAGP, IGFBP6, COL2A1, TARBP2, HDAC7, ZNF740, R3HDM2, ANKRD33, SP7, RND1, KRT76, KRT3, STAT2, AMHR2, PMEL, TIMELESS, ADCY6, ESYT1, OR6C74, CDK2, KRT81, AMIGO2, KRT8, TAC3, HOXC5, ACVR1B, APOF, FAM186A, RBMS2, COXFA4L2, ACVRL1, B4GALNT1, NCKAP1L, RPL41, AQP6, NELL2, DBX2, PFKM, NEUROD4, DRC2, SENP1, TFCP2, KRT18, KRT83, FAIM2, AGAP2, TUBA1C, KRT4, TUBA1B, PRIM1, TSFM, SHMT2, POU6F1, STAT6, MARCHF9, GALNT6, DDX23, ARHGEF25, HIGD1C, SLC38A2, CCDC184, PIP4K2C, OR10AD1, OR6C70, MYL6, AQP5, VDR, ZC3H10, NAB2, EEF1AKMT3, PCBP2, OR9K2, MCRS1, HOXC4, DDN, AAAS, SCAF11, KRT75, HOXC6, OR10P1, PPM1H, KRT78, FKBP11, ZNF385A, RAB5B, PYM1, CNPY2, DCTN2, ATF7, CTDSP2, OR6C2, AQP2, NR4A1, KRT71, STAC3, ASIC1, KRT84, DHH, SLC16A7, LACRT, CSRNP2, SLC11A2, DIP2B, SUOX, CBX5, PRPH, NCKAP5L, OR6C1, OR6C76, ARID2, PPP1R1A, HNRNPA1, H1-7, SCN8A, BAZ2A, MIP, LYLDT1, NXPH4, LIMA1, AVPR1A, TSPAN31, SPRYD4, AVIL, TNS2, TMT1A, SOAT2, SLC38A1, KRT6C, KCNH3, TMPRSS12, PA2G4, MYL6B, FIGNL2, DTX3, SMARCC2, SPATS2, GDF11, PRPF40B, NABP2, NEMP1, KRT1, MYG1, OR6C6, SLC39A5, ATP5F1B, HOXC13, SMUG1, TAFA2, LARP4, KRT6B, LETMD1, OR6C4, SLC48A1, FMNL3, DAZAP2, SDR9C7, MBD6, ERBB3, C1QL4, METTL1, INHBC, TMEM106C, RACGAP1, ESPL1, TMT1B, OS9, MAP3K12, RPAP3, PRR13, RDH5, OR10A7, GPR84, ITGA5, INHBE, LRP1, MON2, PTGES3, RPS26, ITGA7, EIF4B, ZBTB39, ORMDL2, WNT10B, DGKA, IL23A, TMEM117, USP15, ANP32D, ENDOU, ASB8, PFDN5, CERS5, KRT82, DPY19L2, KRT72, PRKAG1, RDH16, GPD1, NACA, HOXC12, CCNT1, OR8S1, DDIT3, KRT2, LMBR1L, SMARCD1, CSAD, OR6C68, BLOC1S1, KRT7, CACNB3, SARNP, LALBA, CYP27B1, DCD, ATP23, TUBA1A, ATG101, KANSL2, DNAJC14, MYO1A, MMP19, HSD17B6, LRIG3, ACKR5, CALCOCO1, IKZF4, SLC4A8, COQ10A, BCDIN3D, ANKRD52, PDE1B, TMBIM6, NPFF, KRT74, OR6C75, NFE2, DNAJC22, KRT5, PCED1B, ANO6, CDK4, KRT85, RARG, ATF1, SP1, RAPGEF3, ITGB7, RNF41, WNT1, COPZ1, GLI1, CD63, KRT73, KRT86, ATP5MC2, KRT77, KIF5A, BIN2, ZNF641, HOXC9

Column: 41467_2021_22478_MOESM11_ESM.xlsx-Del_Caucasian-TCGA-Unnamed_51
Caption: by DNA copy-number alterations at focal level were the amplifications of ERBB2 (17q17q12), WHSC1L1 (**8**)  Supplementary Data 8
Genes (91): SELENOH, OR4P4, OR5L1, YPEL4, APLNR, OR4C11, SMTNL1, OR5D14, OR5B17, OR5M9, OR5B12, ZFP91, ZDHHC5, OR4C6, OR5D18, CLP1, OR5D16, OR8U3, OR9G4, TRIM51, SLC43A1, CNOT12, OR6Q1, TRIM48, SSRP1, OR5F1, OR4C12, OR5D13, OR8U8, OR5B3, OR5AS1, OR5T2, OR5B21, OR5W2, OR1S2, OR8I2, OR8H2, OR8J3, OR8J1, SERPING1, OR5AK2, OR5AR1, OR5J2, OR1S1, OR5M1, CNTF, PRG2, OR5M10, OR5T3, LRRC55, OR8K3, OR9G1, OR10AG1, BTBD18, SLC43A3, OR4A16, OR4C15, GLYAT, OR4A15, PRG3, OR10W1, OR8H3, LPXN, OR9Q2, TIMM10, OR8H1, OR4A5, OR5L2, OR5I1, OR8K5, OR5M8, OR5T1, OR8U1, OR9I1, OR9Q1, CTNND1, OR4S2, P2RX3, OR5M11, MED19, OR5M3, OR8K1, OR4C16, UBE2L6, OR9G9, OR4C46, OR5B2, RTN4RL2, TMX2, OR5AP2, OR10Q1

Column: 41467_2021_22478_MOESM11_ESM.xlsx-Del_Caucasian-TCGA-Unnamed_52
Caption: by DNA copy-number alterations at focal level were the amplifications of ERBB2 (17q17q12), WHSC1L1 (**8**)  Supplementary Data 8
Genes (119): DOCK5, PBK, FBXO16, PIWIL2, DOK2, FGL1, PPP2CB, UNC5D, TNFRSF10A, INTS9, TTI2, CNOT7, POLR3D, NRG1, SARAF, SCARA3, GSR, TRIM35, SFTPC, PTK2B, CHMP7, CHRNA2, NKX3-1, DCTN6, R3HCC1, PSD3, KCNU1, MSR1, GFRA2, PEBP4, RNF122, DUSP4, ATP6V1B2, TNFRSF10C, INTS10, DUSP26, EGR3, CCDC25, FHIP2B, SLC39A14, BNIP3L, GNRH1, PDGFRL, PNMA2, EPHX2, LGI3, FZD3, SORBS3, LOXL2, VPS37A, RHOBTB2, SLC25A37, NUDT18, ADAM7, CCAR2, DPYSL2, CSGALNACT1, PNOC, STC1, TNFRSF10B, UBXN8, ZNF395, MTMR7, LZTS1, SH2D4A, STMN4, PPP3CC, ZDHHC2, GTF2E2, ELP3, XPO7, SLC7A2, FGF17, PHYHIP, NEFL, FGF20, ESCO2, PURG, TNFRSF10D, CLU, NAT2, MICU3, NEFM, DMTN, REEP4, PCM1, ADRA1A, LEPROTL1, ZNF703, C8orf58, HR, CDCA2, ASAH1, ADAM28, ADAMDEC1, KCTD9, MBOAT4, MAK16, BIN3, EBF2, ENTPD4, KIF13B, NUGGC, HMBOX1, MTUS1, TEX15, EXTL3, WRN, PPP2R2A, RBPMS, SCARA5, LPL, NAT1, NKX2-6, POFUT3, NPM2, PDLIM2, BMP1, SLC18A1
